Paper: PMC9657332
Source: Rummagene, which extracts columns of genes from supplementary tables. Genes are given as human symbols even where the study used another organism, and not in the table's order.

Column: cancers-14-05318.nxml--Marker
Caption: a new and promising field for treating the patients beyond the classical R-CHOP [58] (**Table 3**)  Immuno-oncology and pathway-related markers that were highlighted in this researchFOXP3PD-1BTLACD163CSF1RCSF1PD-L1SIRPACD47IL10TNFRSF14IKAROSSTAT3NFKB1MAPKTNFAIP8BCL2CASP8CASP3PARPMDM2E2F1CDK6MYBLMO2ENO3GGA3
Genes (24): BCL2, BTLA, CASP3, CASP8, CD163, CD274, CD47, CDK6, CSF1, CSF1R, E2F1, ENO3, FOXP3, GGA3, IKZF1, IL10, LMO2, MDM2, MYB, NFKB1, SIRPA, STAT3, TNFAIP8, TNFRSF14
